Paper: PMC8055417
Source: Rummagene, which extracts columns of genes from supplementary tables. Genes are given as human symbols even where the study used another organism, and not in the table's order.

Column: ECAM2021-5190808.nxml--Gene_symbol
Caption: best four docking results with the lowest binding energy. The results are shown in **Table 4**  Compound-target molecular docking binding energyMMP9MAPK3JUNCATSERPINE1MAPK8FN1FOSTGFB1TNFMAPK1TLR4IL1BNQO1CASP3SOD2HMOX1IL6
Genes (54): ACTA2, AIFM1, CASP3, CAT, CCN2, CCND1, CD68, COL1A1, COL3A1, COMT, CRP, CXCL1, DES, DNMT1, FN1, FOS, GPT, GPX1, GSTO1, HMGB1, HMOX1, IL1B, IL6, JUN, KCNU1, KEAP1, MAOA, MAOB, MAP3K7, MAPK1, MAPK3, MAPK8, MAPK9, MMP2, MMP9, MPO, MYD88, NFE2L2, NOS2, NOS3, NQO1, OGG1, PARG, PPARG, PROCR, RELA, SERPINE1, SOD1, SOD2, TGFB1, TLR4, TNF, VIM, XDH

Column: ECAM2021-5190808.nxml--Name; ECAM2021-5190808.nxml--Targets
Genes (18): CASP3, CAT, FN1, FOS, HMOX1, IL1B, IL6, JUN, MAPK1, MAPK3, MAPK8, MMP9, NQO1, SERPINE1, SOD2, TGFB1, TLR4, TNF
